Paper: PMC11764232
Source: Rummagene, which extracts columns of genes from supplementary tables. Genes are given as human symbols even where the study used another organism, and not in the table's order.

Column: cells-14-00093.nxml-Table_2-Gene_Symbol; cells-14-00093.nxml-Table_2-Ensembl
Genes (20): ABO, ADTRP, C1orf21, CALHM6, DEMA1, DUSP4, FGFBP2, FHIT, FMN1, GNLY, GZMH, H2AX, MYOM2, NKG7, OVCH1, PLEK, PPP1R2C, SEMA4A, SHROOM1, SLC35F1

Column: cells-14-00093.nxml-Table_3-Gene_Symbol; cells-14-00093.nxml-Table_3-Ensembl
Genes (21): ABO, ADTRP, CALHM6, CDKN1A, CRYBB2, DEMA1, DUSP2, DUSP4, FMN1, GADD45B, GADD45G, H2AX, HLA-DRB5, MIDN, MYOM2, P2RY8, PPP1R2C, RGCC, SEMA4A, SHROOM1, SLC35F1

Column: cells-14-00093.nxml-Table_4-Gene_Symbol; cells-14-00093.nxml-Table_4-Ensembl
Genes (22): ABO, AIF1, ARHGEF10, CALHM6, CCR6, CFH, EGR1, GNLY, GREM2, GZMK, HLA-DQA2, HLA-DQB1, MYBL1, MYOM2, NFKBID, NRCAM, PTGER2, RASGRP3, RPS26, SGK1, TAF4B, UTS2

Column: cells-14-00093.nxml-Table_5-Gene_Symbol; cells-14-00093.nxml-Table_5-Ensembl
Genes (21): AIF1, ARHGEF10, CCR6, CHKA, CRIP2, EGR1, EZH2, GREM2, HLA-DQB1, JUN, MYBL1, MYOM2, NFKBID, NRCAM, PTGER2, RASGRP3, RPS26, SGK1, TAF4B, UTS2, WHAMM
